Source: Rummagene, which extracts columns of genes from supplementary tables. Genes are given as human symbols even where the study used another organism, and not in the table's order.

Genes (1967): A1CF ABAT ABCA12 ABCA13 ABCB5 ABCC8 ABCG2 ABCG5 ABHD5 ABI3BP ACACB ACAN ACCSL ACE2 ACKR4 ACOD1 ACSBG1 ACSL6 ACSM5 ACSS2 ACTA1 ACTA2 ACTC1 ACTG2 ACTL6B ACTN2 ADAM22 ADAM8 ADAMTS15 ADAMTS18 ADAMTS19 ADAMTS20 ADAMTS5 ADCY1 ADD2 ADD3 ADGRB1 ADGRB3 ADGRG4 ADGRG5 ADGRG7 ADIPOQ ADK ADM2 ADRA1A ADRA1B ADRA2A AFF3 AGMO AGR3 AGRN AGTR1 AGTR2 AGXT2 AHRR AICDA AK4 ALCAM ALDH1A1 ALDH1A2 ALDH1A3 ALDH1L2 ALK ALKAL2 ALOX5AP ALPK2 ALPK3 ALX1 AMIGO2 AMIGO3 AMPH ANGPT2 ANGPTL1 ANGPTL3 ANK2 ANKFN1 ANKRD1 ANKRD33B ANKRD55 ANKRD6 ANKS4B ANO4 ANOS1 ANTXR1 ANXA10 ANXA13 AOAH AOC1 APBB1IP APOA4 APOB APOBEC2 APOOL APP AQP11 AQP3 AQP4 AR ARHGAP11A ARHGAP19 ARHGAP22 ARHGAP24 ARHGEF1 ARHGEF28 ARHGEF3 ARL14 ARSD ART1 ARTN ASAP2 ASB18 ASB2 ASB4 ASCL1 ASF1A ASIC1 ASIC4 ASIC5 ASPM ASPN ASPNAT ASS1 ASTN1 ASTN2 ATAD5 ATCAY ATOH1 ATP10A ATP12A ATP13A4 ATP7B ATP8A2 AURKA AUTS2 AVPR2 B2M B3GALT1 B3GALT2 B3GAT1 BAALC BACE2 BAG2 BAIAP2L2 BAMBI BANK1 BARD1 BARX1 BARX2 BATF BCHE BCL11B BCL2L14 BCL7A BCO1 BEND4 BFSP1 BHLHA15 BHLHE23 BHLHE41 BHMT BICDL1 BIRC5 BLM BLNK BLVRA BMP3 BMP5 BMPER BMPR1B BNC1 BOK BORA BPNT1 BRCA1 BRCA2 BRINP1 BSND BST1 BTBD8 BTN3A2 BTN3A3 BUB1 BUB1B C11orf24 C1QTNF3 C1QTNF8 C2CD4C C2orf72 C3 C3orf70 C4A C6orf58 C8G CA10 CA4 CA5A CA8 CA9 CABP7 CACNA1B CACNA1E CACNA1S CACNB2 CACNB4 CACNG1 CADPS CALB1 CALCR CALHM6 CALML3 CAMK1G CAPN13 CAPN14 CAPN5 CAPN6 CAPN8 CAPN9 CAPSL CARMIL1 CARMIL2 CARNS1 CASP14 CASP3 CASQ2 CAV1 CAVIN4 CBLN4 CBS CBX5 CCBE1 CCDC102B CCDC141 CCDC177 CCDC3 CCDC60 CCDC77 CCDC85C CCKAR CCL1 CCL20 CCL26 CCL28 CCL4 CCL5 CCN4 CCNA2 CCNB2 CCNB3 CCNE2 CCNF CCR10 CCR2 CCR5 CCR6 CCR7 CCR8 CCR9 CD101 CD180 CD226 CD244 CD247 CD274 CD300LF CD3D CD3E CD4 CD40LG CD5 CD6 CD72 CD79B CD86 CD8A CD8B CDC20 CDC45 CDC6 CDC7 CDCA2 CDCA3 CDCA7 CDCA7L CDH10 CDH12 CDH19 CDH2 CDH4 CDH6 CDH7 CDH8 CDHR2 CDK1 CDK2 CDR2 CDT1 CDX1 CDX2 CEBPB CELF4 CELF5 CELSR2 CENPA CENPE CENPF CENPL CENPO CENPP CENPW CEP55 CERS1 CFAP251 CFAP52 CFAP70 CFC1 CHAT CHEK1 CHGA CHIA CHMP4B CHRDL1 CHRDL2 CHRM2 CHRM3 CHRNA3 CHRNA6 CHRNA7 CHRNA9 CHRND CHRNG CHST1 CHST11 CHST8 CHTF8 CIDEA CIDEC CIITA CILP CIMIP4 CIT CKAP2 CKMT1A CKMT2 CKS1B CKS2 CLCA1 CLCA2 CLCN1 CLCN2 CLDN1 CLDN10 CLDN2 CLDN34 CLDN4 CLIC3 CLIC5 CLIC6 CLRN3 CLVS2 CMYA5 CNGA2 CNGA3 CNGB1 CNKSR2 CNN1 CNR1 CNR2 CNRIP1 CNTN2 CNTN3 CNTN5 CNTN6 CNTNAP2 CNTNAP5 COBLL1 COCH COL11A1 COL17A1 COL20A1 COL22A1 COL25A1 COL28A1 COL2A1 COL3A1 COL4A4 COL6A3 COL6A6 COL9A1 COLGALT2 COLQ CORO2A CORO6 CPA6 CPE CPLX1 CPNE2 CPO CPQ CPXM2 CPZ CREB3L1 CREB3L2 CREB3L3 CRHBP CRIP1 CRISPLD1 CRMP1 CRTAM CRYAB CSMD1 CSPG5 CSRNP1 CSRNP3 CSRP3 CST7 CTBP2 CTHRC1 CTLA4 CTNNA2 CTSC CTSD CTSG CTXN1 CWH43 CX3CL1 CXADR CXCL12 CXCL13 CXCL14 CXCR5 CXXC5 CYGB CYP1A1 CYP27A1 CYP2D6 CYP2W1 CYP39A1 CYTIP DACH2 DBH DCBLD2 DCDC2 DCK DCSTAMP DCX DDC DDO DDX4 DDX60 DENND5B DEPDC1 DEPDC1B DEPDC7 DERL3 DES DGKB DGUOK DHFR DHRS7C DIO1 DIO2 DIPK1C DLGAP2 DLGAP5 DLK1 DLL1 DLX5 DMRTA2 DNA2 DNAH1 DNAH10 DNAH11 DNAJB5 DNAJC22 DNASE1L3 DNER DNMT3B DOK6 DOK7 DONSON DPEP1 DPP6 DPT DPYSL2 DPYSL4 DRAXIN DRC7 DRD4 DRP2 DSCAM DSCAML1 DSCC1 DTL DTX1 DUOX2 DUSP28 DUSP4 DUSP6 DUT DYNC1I1 DYNLT5 DYTN E2F1 E2F2 E2F4 E2F7 EBF2 ECH1 ECT2 EDA EDARADD EDIL3 EDNRB EEF1A2 EFEMP1 EFHD2 EFNB2 EGF EHF ELAPOR1 ELAPOR2 ELAVL4 ELF5 ELFN1 ELFN2 ELN ELOVL2 ELOVL4 EMILIN3 EMP1 EMX2 ENC1 ENOX1 ENPEP ENPP3 ENPP6 EOMES EPB41L5 EPB42 EPHA6 EPHX1 EPHX4 ERBB4 ERCC6 ERCC6L EREG ERMN ESCO2 ESRP1 ESYT3 ETNK2 ETNPPL EVA1A EVA1C EVI2A EVPL EVX2 EXOC3L1 EXOC6 EYA1 EYA2 EZR F13A1 F2 F2RL3 FA2H FAAP24 FABP1 FABP2 FABP4 FAIM2 FAM107A FAM124A FAM135B FAM163A FAM171B FAM20C FAM81B FAM89A FANCA FANCB FANCE FANCL FASLG FBLIM1 FBN1 FBN2 FBP2 FBXO41 FBXO5 FCER1G FCGBP FCRL4 FEN1 FER1L6 FERMT1 FETUB FFAR4 FGD6 FGF1 FGF10 FGF13 FGF14 FGF7 FGFBP2 FGFR2 FGFR4 FGG FHL2 FHL5 FIBIN FICD FIGNL1 FILIP1 FJX1 FKBP11 FKBP6 FLT3 FMO3 FMO5 FMOD FNIP2 FOS FOXA2 FOXD3 FOXF2 FOXG1 FOXI3 FOXL1 FOXM1 FREM2 FRMD1 FRMD3 FRMD7 FRMPD1 FRMPD2 FRMPD3 FSD2 FST FSTL3 FSTL4 FUT9 FYB1 FZD8 G0S2 GABRA1 GABRA2 GABRA3 GABRA4 GABRA5 GABRB3 GABRG1 GABRP GABRQ GABRR1 GAD2 GADD45G GADL1 GAL GAL3ST1 GAL3ST2 GALNT16 GALNT17 GALNT3 GAP43 GAS2 GAS2L3 GASK1A GATA6 GATM GBP7 GC GCM1 GCNA GCNT2 GCNT3 GCSH GDF10 GDF3 GDNF GDPD2 GDPD4 GDPD5 GFPT1 GFRA2 GFRA3 GFRA4 GFRAL GINS1 GJB1 GJB2 GLIS1 GLP1R GLP2R GLRA3 GLRB GMPR GNAT3 GNAZ GNG4 GNLY GOLT1A GP1BB GPA33 GPC6 GPER1 GPHB5 GPM6A GPNMB GPR132 GPR142 GPR149 GPR158 GPR17 GPR183 GPR20 GPR35 GPR37L1 GPR55 GPR6 GPR65 GPR78 GPR82 GPR85 GPRC5A GPRC6A GPRIN1 GPRIN2 GPRIN3 GPT2 GPX1 GPX8 GRAP2 GRB14 GREM1 GREM2 GRHL1 GRID1 GRIN2A GRM4 GRM7 GRP GRPR GRTP1 GTSE1 GUCA2A GUCY2C GYS2 GZMA GZMK GZMM H2AX H3C10 H3C13 H3C8 H4C2 H4C4 HACD1 HACD4 HAND1 HAND2 HAP1 HASPIN HAUS3 HBA1 HBE1 HBM HCN4 HDC HECW1 HELLS HEPACAM2 HEPHL1 HESX1 HEY1 HHATL HHEX HJURP HKDC1 HMCES HMGA2 HMGB2 HMGN4 HMMR HNF1A HNF1B HNF4A HNF4G HOMER1 HOMER2 HORMAD2 HOXA10 HOXA2 HOXA6 HOXB13 HOXC10 HOXC11 HOXC5 HOXC6 HOXD13 HPGD HPGDS HPSE2 HPX HS3ST2 HSD17B11 HSD17B3 HSD3B1 HSP90AB1 HSP90B1 HSPB7 HTR1B HTR1D HTR4 HTR7 HVCN1 HYDIN IAPP ID3 IFI6 IFNG IGDCC3 IGDCC4 IGF1 IGF2 IGFBP1 IGFBP3 IGLL1 IGSF9B IHH IKZF3 IL11 IL12RB1 IL12RB2 IL13RA2 IL15RA IL17C IL17REL IL18BP IL18R1 IL18RAP IL1R1 IL1RAP IL1RAPL1 IL1RAPL2 IL20RA IL21 IL21R IL22RA2 IL2RB IL33R IL34 IL36R IL4I1 IL6 IL7 IL7R IL9R INCENP INHBA INPP4A INSL5 INSRR INSYN2A INTU IP6K3 IPCEF1 IRF9 IRX6 ISL1 ISLR ISLR2 ISX ITGB6 ITGBL1 ITIH2 ITK ITPRID1 JAKMIP1 JAKMIP3 JCHAIN KAZALD1 KCNA2 KCNA3 KCNA4 KCNAB1 KCNB1 KCNC2 KCNC4 KCND2 KCNE1 KCNE2 KCNF1 KCNG2 KCNG3 KCNH1 KCNH2 KCNH5 KCNH6 KCNH7 KCNH8 KCNIP1 KCNJ11 KCNJ12 KCNJ2 KCNJ4 KCNK13 KCNK2 KCNK3 KCNK9 KCNMA1 KCNN3 KCNQ4 KCNRG KCNS2 KCNT2 KCNV1 KCTD16 KCTD17 KDELR3 KIAA0319L KIF11 KIF14 KIF15 KIF1A KIF20A KIF20B KIF21B KIF24 KIF26B KIF2C KIF4A KIF9 KIFC1 KIRREL3 KLB KLF4 KLHDC7A KLHDC8A KLHDC8B KLHL14 KLHL17 KLHL30 KLHL31 KLHL34 KLHL4 KLHL40 KLHL41 KLHL6 KNDC1 KNL1 KNTC1 KPNA2 KRT18 KRT20 KRTCAP3 KSR2 KY LAD1 LAG3 LAMA1 LAMA2 LAMB3 LAMP5 LBH LBP LBX2 LCAT LCK LCP2 LCT LDB3 LECT2 LEMD2 LGALS2 LGALSL LGI2 LGMN LGR5 LHFPL3 LHX6 LIN28B LINGO1 LMAN1 LMNB1 LMO1 LMO3 LMO4 LMOD2 LMOD3 LPAR3 LPIN1 LPO LRFN2 LRFN5 LRG1 LRP11 LRRC14B LRRC19 LRRC2 LRRC26 LRRC3B LRRC3C LRRC4C LRRC56 LRRC66 LRRC7 LRRC71 LRRC75B LRRN2 LRRN3 LRRN4 LRRTM2 LRRTM4 LSAMP LTBP1 LTK LUM LUZP2 LY75 LY86 LY9 LY96 LYG2 LYPD1 LYPD2 LYST LYZ MAB21L1 MAB21L2 MACC1 MACROH2A2 MAFA MAL2 MAP1B MAP2 MAP3K15 MAP3K7CL MAPK10 MARCHF1 MARCHF3 MARCHF4 MASP1 MATN4 MB MBOAT1 MCM2 MCM3 MCM4 MCM5 MCM6 MCM9 MCPH1 MCUB MDFI MDGA1 MDGA2 MDK MEF2B MEGF10 MEIS1 MEIS2 MELK MEP1A MEP1B METTL24 MFNG MFSD2B MGAM MGAT4D MGME1 MINAR1 MINDY4B MISP MKI67 MKX MLC1 MLF1 MLXIPL MMD2 MME MMEL1 MMP1 MMP11 MMP27 MMP3 MMP7 MOB3B MOGAT1 MPND MPO MPZ MPZL2 MRAP MSANTD1 MSH6 MSMB MST1 MSTN MTBP MTCL3 MTFR2 MTTP MTUS2 MUC16 MUC2 MUC6 MUSK MUSTN1 MXRA8 MYB MYBL1 MYBL2 MYBPC1 MYBPH MYCN MYH11 MYH7B MYL1 MYL10 MYL11 MYL2 MYL3 MYL4 MYL9 MYLK MYLK2 MYLK4 MYO16 MYO1A MYO7B MYOCD MYOD1 MYOM1 MYOM2 MYOT MYOZ2 MYPN MYRFL MYT1 MYT1L MZB1 NACAD NADK2 NALCN NCAM1 NCAM2 NCAPD3 NCAPG NCAPG2 NCAPH NCAPH2 NCS1 NDST4 NECAB1 NECAB2 NECAB3 NEFH NEFL NEIL1 NEIL3 NEK2 NEK5 NELL1 NEURL1B NEUROD1 NEXN NFASC NGEF NGF NHS NHSL1 NINJ2 NIPA1 NIPAL2 NIPAL4 NKAIN2 NKX2-2 NKX2-3 NKX3-2 NLGN1 NMB NME1 NMNAT2 NMNAT3 NMRK2 NOBOX NOG NOL4 NOS1 NOS2 NOX3 NOXO1 NOXRED1 NPAS2 NPNT NPPC NPR1 NPR3 NPW NPY1R NPY4R NPY5R NR0B2 NR1H4 NR1I3 NR5A2 NRAP NRG3 NRN1 NRTN NRXN1 NSD2 NSG1 NSG2 NT5C3A NT5DC4 NT5E NTHL1 NTN1 NTN3 NTRK1 NTS NTSR1 NUAK2 NUF2 NUP210 NUSAP1 NWD2 NXPH2 NYAP2 OBSCN OGDHL OLFM4 OLFML1 ONECUT1 OPCML OPN3 OPRM1 OPTC ORC1 ORMDL1 OSR1 OSR2 OTOL1 OTOP3 OXGR1 P2RX1 P2RX5 P2RY10 P2RY2 P2RY4 P2RY6 PACSIN1 PAG1 PALMD PAM PAPLN PAPPA2 PAQR5 PAQR9 PARM1 PARP1 PARPBP PASD1 PAX2 PAX5 PBK PCBP2 PCDH10 PCDH11X PCDH7 PCDH9 PCDHA7 PCK1 PCLAF PCLO PCNA PCP4 PCSK1 PDCD1LG2 PDE10A PDE3A PDE8B PDE9A PDIA4 PDLIM3 PDX1 PDYN PDZK1 PEBP4 PERM1 PEX5L PFKFB4 PFKM PGC PHGDH PHOSPHO1 PHOX2B PI15 PIF1 PIGR PIMREG PINLYP PIPOX PIRT PITX2 PIWIL1 PJVK PKD2L2 PKHD1 PLA2G4A PLA2G4F PLAC8L1 PLAC9 PLAGL1 PLCB4 PLCD3 PLCD4 PLCE1 PLCG2 PLCL1 PLCXD3 PLEK PLEKHA2 PLEKHG1 PLEKHS1 PLIN1 PLK1 PLK4 PLN PLOD1 PLP1 PLPP5 PLPPR1 PLPPR4 PLS1 PMEL PMP22 PNMT POLA2 POLE POLH POLL POLN POLR3G POPDC1 POPDC3 POU2AF1 POU2AF3 PPARA PPARGC1A PPEF1 PPFIA2 PPFIA4 PPIF PPM1H PPP1R14C PPP1R1A PPP1R3A PPP2R2C PRC1 PRDM1 PRELID3A PRF1 PRIM2 PRIMA1 PRKACA PRKAR2B PRKCH PRKCQ PRKD3 PROCR PROKR2 PROM1 PRPH PRR11 PRR33 PRRG1 PRRT1B PRSS12 PRSS35 PRSS57 PRUNE2 PSCA PSD3 PSIP1 PSMC3IP PSTPIP1 PTCHD3 PTGER3 PTGFR PTGR2 PTN PTPN22 PTPRO PTPRR PTS PTTG1 PXDNL PYM1 QRFPR R3HDML RAB38 RAB39A RAB3C RAB3IP RAB40B RACGAP1 RAD21L1 RAD51 RAD54B RAD54L RAG1 RAG2 RALGPS2 RALY RALYL RAMP3 RANBP17 RANBP3L RAP1GAP2 RAPGEFL1 RARB RARRES1 RASGEF1A RASL11B RASL12 RBBP7 RBFOX3 RBM20 RBM24 RBM38 RBP1 RBP7 RBPMS2 RDH10 REC8 RELT RFC2 RFC3 RFC4 RFC5 RFLNA RFLNB RFX6 RGCC RGS11 RGS16 RGS5 RGS6 RGS7BP RGS8 RHAG RHBDF1 RHEX RHNO1 RHOD RHOV RIBC2 RIF1 RIMS3 RIMS4 RIPK2 RIPK3 RIT2 RLN3 RND2 RNF157 RNF186 RNF207 RNF208 RNF223 RNF32 RNF43 ROM1 RORB RPA2 RPL36A RPL3L RPS27L RPUSD1 RRAD RRM1 RRM2 RSPH10B RSPO3 RTN1 RUFY1 RUMY1 RUNX2 RXFP1 RXFP3 RYR3 S100A1 S100A14 S100B SACK1C SALL3 SAMD10 SAMD11 SAMHD1 SARM1 SATB2 SAXO2 SBK2 SBSPON SCEL SCG5 SCGN SCN3A SCN3B SCN4A SCN5A SCN9A SCNN1B SCNN1D SCRG1 SCRN1 SCT SDK2 SEBOX SEC14L5 SEC24D SELPLG SEMA3A SEPTIN3 SERPINB12 SERPINE2 SERPINF2 SERPINI1 SEZ6 SFRP1 SFRP2 SFRP5 SFTPA1 SGCA SGCG SGIP1 SGK2 SGO1 SGSM3 SH2D1A SH2D1B SH3BGR SH3BP1 SH3BP2 SH3PXD2B SH3RF2 SH3TC2 SHH SHROOM1 SHROOM2 SI SIGLEC1 SINHCAF SIX1 SIX2 SIX4 SKA3 SKAP1 SLBP SLC10A2 SLC13A1 SLC13A2 SLC13A3 SLC15A1 SLC16A12 SLC16A14 SLC16A2 SLC16A7 SLC17A8 SLC18A1 SLC18A2 SLC18A3 SLC19A3 SLC1A2 SLC20A1 SLC22A16 SLC22A3 SLC22A4 SLC22A7 SLC25A29 SLC25A4 SLC26A1 SLC27A2 SLC27A6 SLC28A2 SLC28A3 SLC2A9 SLC30A10 SLC34A2 SLC35D3 SLC35F1 SLC35F3 SLC38A4 SLC39A12 SLC39A5 SLC39A8 SLC41A2 SLC45A3 SLC46A1 SLC46A2 SLC4A10 SLC51A SLC51B SLC52A3 SLC5A1 SLC5A11 SLC5A7 SLC5A8 SLC5A9 SLC67A1 SLC6A1 SLC6A11 SLC6A14 SLC6A15 SLC6A4 SLC6A5 SLC6A7 SLC7A14 SLC7A9 SLC9A2 SLCO1B1 SLCO1C1 SLCO2A1 SLCO4A1 SLCO4C1 SLITRK4 SLN SLX4 SMARCAD1 SMC2 SMIM24 SMOC1 SMOC2 SMPD3 SMPDL3A SMPX SMYD1 SNAP25 SNCB SNPH SNTG1 SNTG2 SNX22 SORD SOX10 SOX13 SOX2 SOX21 SP8 SPAG17 SPAG5 SPATA17 SPATS2L SPC24 SPC25 SPEG SPHKAP SPIC SPINT4 SPIRE2 SPNS3 SPOCK3 SPON2 SPP1 SPSB4 SPTB SPTBN2 SPTBN5 SPTSSB SRCIN1 SRGN SRL SRPX SRRM4 SSBP3 SSC4D SSTR5 ST3GAL1 ST3GAL4 ST3GAL5 ST6GALNAC1 ST6GALNAC4 ST8SIA2 ST8SIA4 ST8SIA5 STC2 STEAP2 STEAP4 STK32A STK38L STK39 STMN1 STMN2 STMN3 STMN4 STOML3 STRA6 STRIP2 STX19 STX3 STX7 STXBP4 STXBP5L STYXL1 SUCNR1 SULT1C3 SUSD2 SUSD3 SUSD4 SUSD5 SV2B SV2C SVOP SYK SYN3 SYNC SYNM SYNPO2 SYNPO2L SYNPR SYPL1 SYT1 SYT11 SYT7 SYTL3 TAAR1 TAC1 TACR2 TAFA1 TAFA2 TAFA3 TAFA5 TAGLN TANC2 TASL TAT TBC1D30 TBC1D8 TBX15 TBX20 TBX21 TBX4 TBXAS1 TCERG1L TCF21 TCF7 TCFL5 TCHH TCP11 TDRD5 TDRD6 TECPR1 TECRL TECTA TENM1 TENM4 TENT5A TERT TEX2 TF TFAP2A TFAP2B TFAP2C TFCP2L1 TFDP1 TFF2 TGM3 TGM4 TGOLN2 TH THBS2 THEMIS THRSP THSD7A THYN1 TIFA TIMD4 TIMELESS TIMP4 TINAG TK1 TLL2 TM4SF1 TM4SF4 TMC3 TMCC3 TMED3 TMEFF1 TMEM116 TMEM120B TMEM121 TMEM132B TMEM132C TMEM132D TMEM140 TMEM151B TMEM163 TMEM170B TMEM174 TMEM182 TMEM196 TMEM200A TMEM213 TMEM255B TMEM269 TMEM45A TMEM74 TMEM79 TMEM82 TMIE TMIGD1 TMOD4 TMPO TMPRSS2 TMPRSS4 TNFRSF13B TNFRSF13C TNFRSF25 TNFRSF8 TNFRSF9 TNFSF13B TNFSF8 TNIP3 TNMD TNN TNNC1 TNNC2 TNNI1 TNNI2 TNNT1 TNNT3 TNR TNS4 TNXB TOP2A TOPAZ1 TOX3 TP53INP2 TPH1 TPH2 TPM1 TPM2 TPM4 TPPP TPPP3 TPX2 TRABD2A TRAF3IP3 TRAIP TRAT1 TRDN TRH TRIM29 TRIM45 TRIM54 TRIM55 TRIM67 TRIP13 TRNP1 TRPC3 TRPC4 TRPC5 TRPC7 TRPM2 TRPM3 TRPM5 TRPM6 TRPV4 TSGA10 TSHR TSPO TSPO2 TTK TTPA TUBA1C TUBA3E TUBAL3 TUSC3 TXLNB TXNDC5 TYMS UBASH3A UBE2C UBE2E3 UBE2T UBXN11 UCN3 UCP3 UGT1A1 UGT2A1 UHRF1 UNC119 UNC13A UNC45B UNC5A UNC80 UNG UPRT USH1C USP1 USP12 USP13 UTS2B UXS1 VAMP2 VASN VAT1L VEGFD VGLL1 VGLL2 VGLL3 VIL1 VILL VIP VIPR2 VNN1 VPREB3 VSIG1 VSNL1 VSTM2A VSTM2B VSTM5 VTCN1 VTN VWA3B VWCE VWDE WDHD1 WDR17 WDR72 WDR76 WFIKKN2 WHRN WIF1 WIPF3 WLS WNK4 WNT11 WNT2B WNT4 WNT7B WSCD2 XAF1 XCL1 XCR1 XDH XKR9 XKRX XPNPEP2 XPO4 YIPF7 ZAP70 ZBTB42 ZC2HC1C ZC3H12C ZGRF1 ZMYND10 ZNF366 ZNF385A ZNF385D ZNF536 ZNF750 ZNF827 ZP1
Column: mmc7.xls-sheet1-Supplementary_Table_S5_Differently_expressed_genes_between_E20_and_D2
Caption: Supplementary Table S5

Genes (1463): A1CF A2M ABAT ABCA13 ABCG2 ABCG5 ABHD5 ABI3BP ACAN ACKR4 ACSBG1 ACSM3 ACTA1 ACTA2 ACTC1 ACTG2 ACTN2 ADAM8 ADAMTS15 ADAMTS18 ADAMTS19 ADAMTS20 ADAMTS5 ADCY1 ADD3 ADIPOQ ADK ADRA1B ADRA2A AGBL3 AGMO AGR3 AGTR1 AGXT2 AHRR AICDA AKR1B10 ALCAM ALDH1A2 ALDH1A3 ALDH1L2 ALK ALKAL2 ALOX5AP ALPK2 ALPK3 ALX1 AMIGO2 AMPH ANG ANGPT2 ANGPTL1 ANGPTL3 ANKFN1 ANKRD1 ANKRD33B ANKS4B ANO3 ANTXR1 ANXA13 AOAH AOX1 AP4B1 APOA4 APOB APOBEC2 APOOL APP AQP11 AQP3 AQP4 AR ARHGAP19 ARHGAP22 ARHGEF3 ARMH4 ARSD ART1 ASB18 ASB2 ASB4 ASCL1 ASF1A ASIC1 ASIC2 ASIC4 ASL ASPM ASPN ASS1 ASTN1 ATAD5 ATCAY ATP10A ATP12A ATP13A4 ATP5F1A ATP7B ATP8A2 AUTS2 AVPR1B B3GALT1 B3GALT2 B3GAT1 BAALC BAG2 BAIAP2L2 BAMBI BANK1 BARD1 BARX1 BARX2 BATF BCHE BCL11B BCL2L14 BCL7A BCO1 BEND4 BFSP1 BHLHE23 BHMT BIRC5 BLM BLNK BLVRA BMP3 BMP5 BMPER BNC1 BORA BPNT1 BRCA1 BRCA2 BRINP1 BST1 BUB1 BUB1B C15orf62 C16orf89 C1QTNF1 C1QTNF3 C2CD4C C3 C4orf17 CA10 CA4 CA8 CA9 CACNA1B CACNB2 CACNB4 CACNG1 CALB1 CALCR CALHM6 CAMKV CAPN11 CAPN5 CAPN8 CAPN9 CAPSL CARMIL2 CARNS1 CASP3 CASQ2 CAV1 CAVIN4 CBLN4 CBS CCBE1 CCDC102B CCDC3 CCDC60 CCDC85C CCKAR CCL20 CCL4L1 CCL5 CCN4 CCNA2 CCNB2 CCNB3 CCNF CCR2 CCR4 CCR6 CCR7 CCR8 CCR9 CD180 CD200 CD226 CD244 CD247 CD274 CD3D CD3E CD4 CD40LG CD5 CD72 CD79B CD86 CD8A CD8B CDC20 CDC45 CDC6 CDC7 CDCA2 CDCA3 CDCA7L CDH10 CDH2 CDH4 CDH6 CDH7 CDH8 CDK1 CDK2 CDT1 CDX1 CDX2 CEBPB CENPA CENPF CENPO CENPP CENPW CEP55 CERS1 CES1 CFAP20DC CFAP47 CFC1 CHAT CHEK1 CHGA CHIA CHMP4B CHRDL1 CHRDL2 CHRNA3 CHRNA6 CHRNA7 CHRNA9 CHRND CHRNG CHST8 CHTF8 CIDEA CIDEC CILP CIMIP1 CIMIP4 CIT CKAP2 CKMT2 CKS1B CKS2 CLCA2 CLCN1 CLDN1 CLDN10 CLDN2 CLDN4 CLIC5 CLIC6 CLRN3 CLVS2 CMYA5 CNGA3 CNKSR2 CNN1 CNR1 CNR2 CNRIP1 CNTN3 CNTN5 CNTN6 CNTNAP2 CNTNAP5 COBLL1 COCH COL11A1 COL20A1 COL22A1 COL2A1 COL3A1 COL4A4 COL6A3 COL9A1 COLGALT2 COLQ CORO1C CORO2A CPA6 CPE CPLX1 CPNE2 CPO CPQ CPXM2 CPZ CREB3L2 CREB3L3 CRHBP CRISPLD1 CRMP1 CRTAM CRYAB CSMD1 CSPG5 CSRNP1 CSRNP3 CSRP3 CST7 CTBP2 CTHRC1 CTLA4 CTNNA2 CTSC CTSD CTSG CTXN1 CWH43 CXADR CXCL12 CXCL14 CXCL8 CXCR5 CYGB CYP1A2 CYP27A1 CYP2C8 CYP2D6 CYP2W1 CYP39A1 CYTIP DACH2 DAG1 DBH DCBLD2 DCDC2 DCK DCSTAMP DCX DDC DDX4 DDX60 DEPDC1 DEPDC1B DEPDC7 DERL2 DES DGKB DHFR DHRS7C DIO1 DIO2 DIPK1C DLGAP5 DLK1 DLL1 DLX5 DNA2 DNAJB5 DNAJC22 DNASE1L3 DNER DNMT3B DOK6 DONSON DPEP1 DPP6 DPT DPYSL2 DPYSL4 DRAXIN DRD4 DSCAM DSCAML1 DSCC1 DTL DTX1 DUSP28 DUSP4 DUSP6 DUT DYNLT5 DYTN E2F1 E2F4 E2F7 EBF2 ECT2 EDARADD EDIL3 EDNRB EEF1A2 EFEMP1 EFHD2 EFNB2 EGF EHF ELAPOR2 ELAVL4 ELF5 ELFN1 ELFN2 ELN ELOVL2 ELOVL4 EMILIN3 EMP1 EMX2 ENC1 ENDOD1 ENPEP ENPP3 ENPP6 ENTR1 EOMES EPB42 EPHA6 EPHX4 ERBB4 ERCC6L EREG ESCO2 ESRP1 ETNK2 EVI2A EVPL EXOC1 EXOC3L1 EXOC6 EYA1 EYA2 EZR F13A1 F2 F2RL3 FABP1 FABP2 FABP4 FAM124A FAM135B FAM163A FAM171B FANCA FANCB FANCE FANCL FASLG FAT4 FBLIM1 FBN1 FBN2 FBP2 FBXO41 FCER1G FCGBP FEN1 FERMT1 FFAR4 FGF10 FGF13 FGF14 FGF7 FGFBP2 FGFR2 FGG FHL2 FHL5 FIBIN FICD FILIP1 FKBP4 FMO3 FMOD FNIP2 FOS FOXA2 FOXD3 FOXI2 FOXL1 FOXM1 FREM2 FRMD3 FRMD6 FRMD7 FRMPD1 FSD2 FST FSTL3 FSTL4 FUT9 FYB1 FZD8 G0S2 GABRA1 GABRA2 GABRA3 GABRA4 GABRA5 GABRB3 GABRG1 GADD45G GADL1 GAL GAL3ST2 GALNT16 GALNT17 GALNT3 GAS2 GAS2L3 GASK1A GATA6 GATM GC GCM1 GCSH GDF10 GDF3 GDNF GDPD2 GFPT1 GFRA2 GFRAL GINS1 GJA3 GJB1 GJB2 GLIS1 GLP1R GLP2R GLRA3 GLRB GMPR GNAT3 GNG4 GP1BB GPA33 GPER1 GPM6A GPNMB GPR132 GPR149 GPR158 GPR17 GPR183 GPR20 GPR26 GPR35 GPR37L1 GPR65 GPR85 GPRC5A GPRC5C GPRC6A GPRIN3 GPX1 GPX8 GRAMD2B GRAP2 GREM1 GREM2 GRID1 GRID2IP GRM7 GRM8 GRP GRPR GRTP1 GSTT1 GTSE1 GUCA2A GUCY2C GYS2 GZMA GZMK GZMM H2AC20 H2AX H2BC21 HAND1 HAND2 HASPIN HAUS3 HBA1 HBE1 HCN4 HDC HDIP1 HELLS HEPACAM2 HESX1 HHATL HHEX HKDC1 HLA-DMB HLA-DRA HLA-DRB1 HMCES HMGA2 HMGB2 HNF1A HNF1B HNF4A HNF4G HOMER1 HOXA2 HOXA6 HOXB13 HOXC11 HOXC6 HOXD10 HOXD13 HPGD HPGDS HPSE2 HPX HSD17B11 HSD17B2 HSD3B1 HSFY2 HSP90AB1 HSP90B1 HTR1B HTR7 HVCN1 HYDIN IAPP ID3 IFNG IGDCC3 IGDCC4 IGF1 IGF2 IGFBP1 IGFBP3 IGSF3 IGSF9B IHH IKZF3 IL12RB2 IL13RA2 IL17C IL17REL IL18R1 IL1R1 IL1RAP IL1RAPL1 IL20RA IL21 IL21R IL22RA2 IL33R IL4I1 IL6 IL7R IL9R INCENP INHBA INPP4A INSYN1 IP6K3 IPCEF1 IRX6 ISL1 ISLR ISX ITGB6 ITGBL1 ITIH2 ITK JAKMIP3 KAZALD1 KCNA4 KCNAB1 KCNB1 KCNC4 KCND2 KCNE2 KCNF1 KCNG3 KCNH5 KCNH7 KCNH8 KCNIP1 KCNJ11 KCNJ4 KCNK13 KCNK2 KCNK3 KCNMA1 KCNRG KCNS2 KCNV1 KCTD16 KDELR3 KIAA0319L KIF11 KIF14 KIF20A KIF20B KIF21B KIF24 KIF2C KIF4A KIF9 KIFC1 KIRREL3 KLB KLF4 KLHDC7A KLHDC8A KLHL14 KLHL17 KLHL30 KLHL31 KLHL34 KLHL4 KLHL40 KLHL6 KNDC1 KNTC1 KRT20 KRTCAP3 LAD1 LAG3 LAMA1 LAMB3 LBH LCAT LCK LCN15 LCP2 LCT LDB3 LECT2 LEF1 LEMD2 LGALSL LGI2 LGMN LGR5 LIN28B LMAN1 LMNB1 LMO1 LMO3 LMO4 LMOD2 LONRF1 LPAR3 LPIN1 LRFN2 LRFN5 LRRC14B LRRC19 LRRC3B LRRC66 LRRC7 LRRN2 LRRN3 LRRN4 LSAMP LTBP1 LTF LUM LUZP2 LY75 LY86 LY9 LY96 LYG2 LYPD1 LYPD2 LYZ MAB21L2 MACROH2A2 MAFA MAL2 MAP1B MAP2 MAP3K15 MAPK10 MARCHF1 MARCHF3 MASP1 MATN4 MB MBOAT1 MCM2 MCM3 MCM4 MCM5 MCM6 MCPH1 MDFI MDGA1 MDK MEF2B MEGF10 MEIS1 MEIS2 MEP1A MEP1B MFHAS1 MFNG MFSD2B MGME1 MINAR1 MKI67 MLC1 MLF1 MLXIPL MMD2 MME MMP1 MMP10 MMP27 MMP7 MNX1 MOB3B MOGAT1 MPO MPZL2 MR1 MRAP MSANTD1 MSLN MSMB MST1 MSTN MTTP MUC2 MUC5B MUSK MUSTN1 MXRA8 MYB MYBL1 MYBL2 MYBPH MYCN MYH1 MYH11 MYL1 MYL2 MYL3 MYL4 MYL9 MYLK MYLK2 MYLK4 MYO16 MYO1A MYOCD MYOD1 MYOM1 MYOM2 MYOZ2 MYPN MZB1 NACAD NCAM1 NCAM2 NCAPD3 NCAPH NCAPH2 NCS1 NECAB1 NECAB2 NECAB3 NEFH NEFL NEIL1 NEIL3 NEK2 NELL1 NEURL1B NEUROD1 NFASC NFIL3 NFKBID NGEF NGF NHSL1 NIPAL4 NKAIN2 NKX2-2 NKX3-2 NMB NME1 NMNAT1 NMNAT2 NOG NOS1 NOS2 NOX3 NOXO1 NOXRED1 NPAS2 NPR2 NPR3 NPY1R NPY2R NPY4R2 NPY5R NR0B2 NR1H4 NR1I3 NR5A2 NRAP NRN1 NRTN NRXN1 NT5C3A NT5E NTHL1 NTN1 NTRK1 NTS NTSR1 NUAK2 NUF2 NUP210 NUSAP1 NXPH2 NYAP2 OBSCN OGDHL OLFM4 OLFML1 ONECUT2 OPCML OPN3 OPRM1 OPTC OR51E2 ORC1 ORMDL1 OSR1 OTOP3 OXGR1 P2RX1 P2RY10 P2RY2 P2RY4 P2RY6 PACSIN1 PALMD PAM PAPLN PAQR5 PARM1 PARP1 PARPBP PAX5 PBK PCDH10 PCDH9 PCDHA2 PCK1 PCNA PCP4 PCSK1 PDE10A PDE8B PDE9A PDIA4 PDLIM3 PDX1 PDYN PEX5L PFKM PGC PHGDH PHOSPHO1 PHYKPL PI15 PIF1 PIGR PIMREG PINLYP PIPOX PITX2 PIWIL1 PJVK PKD2L2 PLA2G4A PLA2G4F PLCD1 PLCL1 PLCXD3 PLEK PLEKHA2 PLEKHG1 PLIN1 PLK1 PLK4 PLOD1 PLP1 PLS1 PMP22 POLE POLH POLL POLN POPDC1 POU2AF1 PPARGC1A PPDPFL PPEF1 PPFIA4 PPIF PPM1H PPP1R14C PPP1R3A PPP2R2C PRC1 PRDM1 PRIM2 PRIMA1 PRKAR2B PRKCH PRKCQ PROCR PROKR2 PRR11 PRRG1 PRSS12 PRSS35 PRUNE2 PSCA PSD3 PSIP1 PSTPIP1 PTCHD3 PTGER3 PTGFR PTGR2 PTN PTPN11 PTPRO PTPRR PTS PTTG1 PXDN QRFPR R3HDML RAB3C RAB3IP RAB40B RACGAP1 RAD51 RAD54B RAG1 RALGPS2 RAP1GAP2 RARRES1 RASL11B RASL12 RBBP7 RBM24 RBP1 RBP7 RBPMS2 RDH10 RDH16 RETREG3 RFC2 RFC3 RFC4 RGCC RGS11 RGS16 RGS5 RGS6 RGS7BP RHAG RHBDF1 RHOV RIF1 RIMS4 RIPK2 RIT2 RLN3 RND2 RNF207 RNF208 RNF223 RNF32 RNF43 RORB RPA2 RPL36A RPL3L RPS27L RPUSD1 RRAD RRM1 RRM2 RSPH10B RSPO3 RTN1 RUFY1 RUMY1 RUNX2 RXFP1 RXFP3 S100A1 S100B SACK1C SAMD10 SAMHD1 SARM1 SATB2 SBK2 SBSPON SCG5 SCGN SCN2A SCN4A SCRG1 SCRN1 SDK2 SEBOX SEC14L1 SEC24D SEMA3A SEPTIN3 SERPINB11 SERPINE2 SERPINF1 SERPINI1 SEZ6 SFRP1 SFRP2 SFRP5 SFTPA1 SGCG SH2D1B SH3BGR SH3BP1 SH3BP2 SH3PXD2B SH3RF2 SH3TC2 SHH SHROOM2 SI SIX1 SIX2 SIX4 SLBP SLC10A2 SLC13A1 SLC13A2 SLC13A3 SLC15A1 SLC16A2 SLC16A7 SLC17A8 SLC18A1 SLC18A2 SLC18A3 SLC1A2 SLC22A16 SLC22A2 SLC22A3 SLC22A4 SLC22A7 SLC23A1 SLC25A29 SLC25A4 SLC27A6 SLC28A2 SLC2A9 SLC30A1 SLC34A2 SLC35D3 SLC35F1 SLC35F3 SLC38A4 SLC39A14 SLC39A8 SLC41A2 SLC45A3 SLC46A1 SLC46A2 SLC51A SLC52A3 SLC5A1 SLC5A11 SLC5A8 SLC67A1 SLC6A1 SLC6A11 SLC6A14 SLC6A15 SLC6A5 SLC6A7 SLC7A14 SLC7A9 SLC9A2 SLCO1C1 SLCO2A1 SLCO4A1 SLCO4C1 SLX4 SMAD7 SMARCB1 SMOC1 SMOC2 SMPDL3A SMPX SMYD1 SNCB SNPH SNX22 SORD SOX10 SOX13 SOX2 SP8 SPATA17 SPATS2L SPC25 SPEG SPHKAP SPIC SPINK6 SPIRE2 SPNS3 SPOCK3 SPON2 SPSB4 SPTBN5 SPTSSB SRGN SRL SRPX SRRM4 SSBP3 SSTR5 ST3GAL1 ST3GAL4 ST3GAL5 ST6GALNAC1 ST6GALNAC4 ST8SIA2 ST8SIA4 ST8SIA5 STC2 STEAP2 STEAP4 STK32A STK38L STMN2 STMN3 STOML3 STRIP2 STUM STX7 STXBP4 STXBP5L SULT1C4 SUSD2 SUSD3 SV2B SV2C SYN3 SYNC SYNM SYNPO2 SYNPO2L SYNPR SYPL1 SYT1 SYT11 SYTL3 TAAR1 TAC1 TAFA1 TAFA2 TAGLN TASL TAT TBC1D8 TBX15 TBX20 TBX4 TBXAS1 TCERG1L TCF21 TCFL5 TCIM TCP11 TDRD5 TECPR1 TECRL TECTA TEDC1 TENM1 TERB2 TERT TFAP2A TFAP2B TFAP2C TFCP2L1 TFDP1 TFF2 TGM3 TGM4 TH THBS2 THSD7A THYN1 TIFA TIMD4 TIMP4 TINAG TK1 TLL2 TLR2 TM4SF1 TM4SF4 TMC3 TMCC3 TMED3 TMEM116 TMEM120B TMEM132B TMEM132C TMEM151B TMEM163 TMEM170B TMEM174 TMEM182 TMEM196 TMEM200A TMEM213 TMEM45A TMIE TMIGD1 TMOD4 TMPO TMPRSS2 TMPRSS4 TNFRSF13B TNFRSF8 TNFRSF9 TNFSF13B TNFSF8 TNMD TNN TNNC1 TNNC2 TNNI1 TNNI2 TNNT3 TNR TOP2A TOX3 TPH1 TPH2 TPM1 TPM3 TPPP TPPP3 TPX2 TRABD2A TRAIP TRDN TRH TRIM55 TRPC3 TRPC4 TRPC5 TRPC7 TRPM5 TRPM6 TRPV4 TSGA10 TSHR TSPO TTPA TUBA1C TUBA3C TUSC3 TXLNB TXNDC5 UBASH3A UBE2E3 UBE2T UCN3 UCP3 UGT1A8 UGT1A9 UGT2A1 UHRF1 UNC119 UNC45B UNC5A UNC80 UNG UPRT URGCP USP1 USP12 UTS2B UTS2R UXS1 VAMP3 VAT1L VGLL1 VGLL2 VGLL3 VIL1 VIP VIPR2 VNN1 VPREB3 VSIG1 VSIR VSTM2A VSTM5 VTCN1 VTN VWA3B VXN WDHD1 WDR72 WFIKKN2 WIF1 WIPF3 WLS WNT11 WNT2B WNT4 WNT7B WSCD2 XAF1 XCL1 XCR1 XDH XKR9 XKRX XPNPEP2 XPO4 XPO7 YIPF7 ZAP70 ZC3H12C ZNF366 ZNF536 ZNF629 ZP1
Column: mmc7.xls-sheet1-Unnamed_15
Caption: Supplementary Table S5

Genes (17): ABI3BP CACNA1C FBXL17 GMDS HHIP IGLL1 KMT2C LTBP1 MAP4K5 MOB3B PDGFC PLPP1 PPP4R1 PTPN3 RASEF RRN3 TTC39C
Column: mmc5.xls-case1VScase2_CircRNA_Type-Unnamed_15
Caption: Supplementary Table S4

Paper: PMC7597917
